Gene lists read by software from the paper's tables and supplementary files (Rummagene). Names were converted to human gene symbols, whatever the organism studied; row order is not kept.

Genes (40): ADAM29, APOB, ASIC4, CA2, CDH1, CEP44, COL6A3, COPS8, COPS9, DES, EPHA4, ERBB4, F5, FN1, GC, HDAC4, MTERF4, NDUFA10, NEIL3, NF2, PALLD, PLEKHG4B, RNF25, RNMT, SH3RF1, SLC4A3, SLC6A3, SPHKAP, TERT, TG, TKTL2, TLL1, TMBIM1, TMEM198, TTLL4, UGT1A1, VEGFC, XRCC5, ZNF3, ZNF519
Column: 1753-6561-5-S9-S76.nxml-Table-Gene
Caption: at least one replicate (Table 2, FBAT analysis). These variants represented five genes: APOB, TTLL**4**  Candidate genes and variantsGeneAPOBTTLL4ACCN4COL6A3TG

Genes (5): APOB, ASIC4, COL6A3, TG, TTLL4
Column: 1753-6561-5-S9-S76.nxml-Table-IBD_analysis; 1753-6561-5-S9-S76.nxml-Table-Unnamed_6
Caption: at least one replicate (Table 2, FBAT analysis). These variants represented five genes: APOB, TTLL**4**  Candidate genes and variantsGeneAPOBTTLL4ACCN4COL6A3TG

Paper: PMC3287916
